Paper: PMC9618568 (part 26 of 47)
Source: Rummagene, which extracts columns of genes from supplementary tables. Genes are given as human symbols even where the study used another organism, and not in the table's order.

Column: 41467_2022_34255_MOESM11_ESM.xlsx-PT3-Unnamed_0
Caption: Supplementary Data 8
Genes (1206): HLCS, MBP, DPP10, MTCL3, BUB1B-PAK6, LAD1, BTBD16, GRB7, BACH2, RASSF6, GPC5, TMPRSS4, IL6R, CCSER1, HS1BP3, CTNNA2, PKDCC, ABCC6, GCNT3, GDF15, ITPKB, DOCK11, LGI4, BNIP3L, TMOD1, IL32, FGD3, PAPPA, GFRA1, LPAR1, TPST2, MTFR1, PDGFC, KLHL26, NTN1, SYT17, NHSL2, HMGA2, HIVEP3, SLC1A2, DAB2, PTGER3, NINJ2, PIP5K1B, SDC2, LYPD6B, LYN, RNF150, RNF216, FABP3, GRIP1, ZFYVE28, DNAJC12, GLYAT, EFNA5, SLC12A3, BCL9L, ROR2, ZNRF3, TRIO, EPHA6, GRID2, NPAS3, CDH12, BASP1, SMG6, KLF7, MGAT4C, PUM3, TNFRSF11B, ARL15, ADCY3, ADGRB2, KCNB1, PTPRJ, SPAAR, CNTN1, APBB1IP, SLC17A3, CLIC4, RGS7, EMX2, ABCC4, CMTM8, LSAMP, CHSY1, KRT86, RAI1, CPAMD8, SLC3A1, CHCHD6, IMMP2L, RHEX, CIB4, VASH2, MYH11, ALDH3B1, CMIP, TCF4, ASTN1, PIP5K1C, SNRPD3, PDE4B, SYNPO2, HS6ST2, SMIM35, GRM8, KLF6, SOX9, CA10, ZBTB46, REC8, SLC16A12, CFDP1, ABCC3, MYBPC2, DNMT1, KCNK5, SLC14A2, ADCY9, THBS2, CLNK, FSTL5, RUSC2, PRKCB, PLXND1, PEX26, TOX2, LMTK2, TIAM1, GDF7, ABI3BP, CCBE1, HECW2, BEST3, EXOSC7, SLC47A1, SGCZ, OPCML, NCALD, STOML1, ELF3, SPON2, MYO9B, BCL2, NOS1, SEC14L1, ZFPM2, AIF1L, ABLIM3, IGDCC4, GAS6, RSPH1, ADM2, TAF3, PER2, TAFA5, ACSM2A, MEF2C, RIMS1, AEBP2, SMAP2, BHLHE40, SLC44A4, EPHA7, KDM2B, ADGRL2, HSPG2, FLI1, SPIRE1, SCNN1B, NRP1, PSPH, MYO5C, GPRC5A, ST3GAL4, DOCK10, CLDN14, DSG2, CRTAC1, TRIM67, GRM1, HSPB8, AMZ1, ELK3, PHF21B, PDE8B, KCND2, TTBK1, MMP24, PIK3AP1, ITGA8, NET1, TNFAIP2, XXYLT1, SPTBN2, GUCY1A2, CWC27, JADE1, HIC1, C9, RXFP1, KCNIP3, SUSD4, PTPN14, TMEM51, PPFIBP2, BTBD7, SFRP1, ZNF462, DENND2B, CRYBG3, NTRK3, CSPG4, EXT1, CDH18, RIPOR3, PDZD2, DEPTOR, SLC35F2, SLC27A2, CNKSR3, DENND3, ALDH4A1, PAPLN, CAMK1D, LRP1B, EMCN, PLAC1, RCSD1, PAPPA2, FLRT2, ALPK3, FADS3, CCDC192, PLEKHM3, TNNI3K, RFTN1, CABLES1, NCAM1, ENG, PRKG1, PLXNC1, PHACTR3, IKZF1, EYA4, ZNF365, EHHADH, SEPTIN6, SLC16A9, MYRF, UQCC1, L3MBTL4, FIGN, SAMD4A, UVRAG, PDE1C, PLCG2, INTS3, RNF24, MSR1, SRCIN1, BIVM, PDXK, ST6GALNAC2, SOD2, PRR5, C1QTNF3, CLEC16A, HPN, NECTIN4, LRP1, FRMD5, CHODL, EEPD1, PTPRS, RYR2, ADCY1, KCTD14, ABCB1, OSBPL10, TMEM200A, TNFRSF8, TYMS, PLPP4, STOX2, DERA, ANKRD33B, ITGA9, DNAJC11, TBCD, KIF1A, DSCAML1, SLIT3, EVA1A, IL17B, MGAT5, DPP6, THNSL2, AFAP1L2, DSCAM, NR1H4, ST7, SBSPON, SLC4A4, CPED1, VASH1, RRAS2, EHF, ADGRG1, NEDD9, DPYSL3, PDZK1IP1, MYZAP, MTMR7, NKAIN4, NELL1, LMX1B, DTNB, GATM, FGFR2, PTPRT, TRPC6, PALM2AKAP2, SERPINA1, HSPB2, CNIH3, CACNA2D4, SLC12A7, OSBPL9, TIMP3, C1QTNF7, NAV2, ATP8B1, ABCG1, PCDH15, FAT1, EGFR, STPG4, SLC5A2, PIWIL4, LCMT1, MICAL3, CSMD2, AHRR, CAPN12, PADI1, NRP2, DNAH17, MRPS6, EYS, INAVA, IFITM10, NRXN3, FBLN1, NAALADL2, VWA3B, NIT2, PDGFRL, TMEM131L, DLG2, CRMP1, UGT2B7, MCTP1, AK4, MMP20, SLC6A19, SLC35D4, NR4A3, GNG2, COL27A1, C1orf21, S100A2, NUDT3, TSPAN9, BMPR1B, RBP5, RFFL, FAM178B, ANKRD44, ZEB2, PRKCQ, LNX1, MAN1C1, CPEB3, KCNIP4, RETREG1, ARRB1, PARD3, SUSD1, BLNK, ANO2, FARP1, MYLK, CYTH1, AGBL1, NFKB1, APBA1, USH1C, COMMD7, NRXN1, CSRP1, TNR, CDH6, PRUNE2, CSMD1, SPNS3, RIN3, FGFR4, LMOD1, PHLDB1, CHRM3, SYNPR, CYP8B1, PITPNM2, ANGPTL4, C8orf34, STXBP6, GPT, ADARB2, NXPH1, TMEM217, A4GALT, SDC4, DNAH11, SNX10, SALL1, EXOC3L4, GDA, ZNRF1, TNC, NT5DC3, RCAN2, TAOK3, COL5A1, COL16A1, PDE10A, HDAC9, GRAMD1B, SHB, GNG12, DOCK3, KIAA0513, OARD1, HPCAL1, SQOR, PGBD5, NFATC2, MED12L, MAD1L1, SGIP1, HK1, FAM120B, PARVB, SIPA1L3, TNFRSF1B, INPP5A, HSPA12A, CYB5A, RPS10-NUDT3, TSPAN5, PSORS1C1, MEIS2, NTF3, TTC28, IL1RAPL2, CHST11, PDIA5, TRPC4, PLEKHG1, EDAR, NEK6, MYO5B, PCSK7, ADGRA2, NR5A2, KIF26B, ECT2L, DNAJB5, DIP2B, BICC1, CLEC3B, SACK1G, PKHD1, IQSEC3, TEAD3, USP2, TLE1, WWC2, FUT6, NR3C2, CAPN8, ANK1, SERPINE2, SERPINA3, TSPAN15, CRYAB, PHACTR1, DNAJC22, AGPAT3, SEL1L3, AKR1C3, FRMPD4, KIF5C, NALCN, MTCL1, GUCD1, CMKLR1, SPATS2L, PFKP, SLC23A2, TTLL5, ARHGEF18, LIPC, LAMA2, ZNF250, INSYN2B, SCFD2, TUFT1, SPARCL1, SLC4A10, AQP1, ALPK2, SPECC1, TMEM176A, LINGO2, TANC2, KCTD16, DOCK4, PXDC1, GABBR2, MAP3K3, UNC5B, FPR1, NUMB, GRB10, RBFOX1, SLC22A11, CPQ, PREX1, PPP2R2C, BIN1, RASGRP1, CARD10, HOXD3, VWF, HOXB3, NOTCH3, ITGB3, SETD3, DHRSX, NDUFC2-KCTD14, SULT1C4, TCF20, AP4S1, AHDC1, EPB41L4B, KBTBD11, BIVM-ERCC5, CRISPLD2, ADGRG6, KIAA1671, SMOX, ADGRL3, SORCS2, RAB11FIP3, FAM234B, HAVCR1, UNC13C, COX19, PREX2, ZNF83, GPR137B, LCP2, FGD6, ASB2, PGS1, PIK3R5, ATP6V0D2, ST14, BCL11B, QTGAL, BMP1, TTYH3, SLC1A3, C1QTNF1, FLVCR2, CD44, PPP1R16B, LARS2, GALNT13, SUPT6H, CHI3L2, CLDN12, TK2, NHERF2, CBFA2T3, CLU, CUBN, GPRC5C, NFIX, CSF1R, LDB2, GCOM1, ERG, LRRC1, LRRN4, CDH23, FN1, CD151, CLDN10, SLC35F6, TTC39A, SLC5A10, GRIK2, MYO18B, RAB11FIP5, UTRN, SYNE1, DNMT3B, NHERF1, SMIM20, ACKR2, B4GALT5, PAH, SKAP1, PXYLP1, ADAP1, CHDH, FAM110C, KRT8, AR, ASS1, PHLDB2, BCL11A, VARS2, PLCH1, LRIG1, MAP3K9, NAV1, SYNE2, XYLT1, DCPS, CHSY3, COL25A1, CSDC2, BCL7A, LBR, ZNF608, GLYATL1, LCP1, TNRC6A, HUNK, ITGA3, TRIM44, F2RL1, PDE7A, ZNF532, FRY, FLT1, PLAAT3, FAM53B, INPP5D, INPP4A, ADORA1, BCAT1, CDKAL1, ATP6V0E1, PPP2R3A, RUNX1, TACR1, ASIC2, PXDN, CTIF, NECAB1, MLLT10, DNAJC5B, CELSR1, GABRB1, P4HA2, C16orf96, CDC42EP3, ARHGAP42, CARS1, AJUBA, SLC22A2, CARHSP1, SHH, NFASC, SLC34A2, BRD4, SMTNL2, ARHGEF28, TG, SULF1, ANKH, C12orf60, VOPP1, SEMA3A, CSMD3, CTNNA3, NFIA, GSS, CADPS, NOX4, RNF144A, DMD, SLC6A13, CNGB1, PEAK1, TSPAN4, FGF9, GLIS2, ALPL, SMIM12, CYRIA, GAS7, RGS9, HS6ST3, MORC4, HOXD10, CLDN2, HNF4A, PAX2, NHS, ATP6V0A4, OR9Q1, SSPN, GALNT17, ANKRD55, PLEKHH2, SLC24A4, ITGAV, MMP24OS, APP, CRB2, EDN1, MVB12B, FMNL3, BCL2L1, CADPS2, GALNT14, PLA2G4A, TRPM2, KCNH7, PCSK6, UGT1A10, FXYD2, PDZD8, NPR3, ASAP1, CDH2, PRKN, ERBB4, THADA, CEP128, SLC7A7, SLC22A5, ROBO1, LGALS3, COL5A2, DIP2C, ACACB, NF2, SDCCAG8, RHOBTB1, TOGARAM2, STX1B, RNF19A, HOOK1, VPS53, RANBP3, ARHGAP25, C14orf132, LEMD1, SFMBT2, GABRA2, ELMO1, TPM1, IGF1R, SLC2A2, SLC2A9, FAH, MLLT1, LIPA, STK10, AMOTL2, ADGRB1, HIP1, DNER, CD55, MRC2, AHNAK2, KCNH1, TBC1D14, EVC, TJP2, DHCR24, SLC35F1, HEY2, TTC9, AGAP3, VIPR2, MAP2K6, PWWP2B, SLC13A3, LRP2, CLCF1, INPP4B, NKAIN2, TNIP1, RAP1GAP2, CSGALNACT1, LOXL1, MYOCD, SBNO2, FAM167A, FBN1, FMN2, PTPRN2, VPS13D, NAV3, THSD4, BHLHE41, DIAPH1, KRABD1, SLC9A1, RUNX1T1, ZNF697, UBAC2, CCDC200, MB21D2, NDRG2, LRRC75B, RARB, VCAN, TMCC3, ZFPM1, KIF21A, MBD5, RALYL, TSHZ3, GRAMD4, MYO5A, CROCC2, VASN, AOPEP, HRH1, PTAFR, LRRFIP1, SNTG2, COTL1, CUEDC1, PLS1, NPSR1, DLGAP2, PRR5L, HMCN2, MMP14, ST6GALNAC3, SVEP1, TTLL6, VPS4A, SYNPO, KLHL3, SLC30A10, TMEM117, ERC2, SCARA5, SHC3, KIF26A, GLI2, CNBD1, CES4A, ZNF710, EBF1, KRT80, ESRRB, PLEC, ACLY, MYOM3, RPH3AL, ZNF98, MAPK4, TBL1X, WDR72, NEDD4L, GTF2IRD1, AP3S2, IL22RA1, TMEM108, SCMH1, FZD5, COL23A1, ZFHX3, STX3, MTRR, ALKAL2, CUX1, ATP1B1, GSDME, KRT7, PLCXD2, SNX30, TRABD2B, DCC, GPD1, RASEF, C12orf75, KLHDC7A, MET, MAP3K13, DCDC2, IFFO2, PLEKHH1, FIRRM, RBFOX2, ARHGAP15, EPHA2, PID1, SMOC2, PPFIA2, PROM1, ACSF2, SAP30BP, GALNT11, ADAM19, PDE2A, SLC17A1, EPS8L2, GRIN2A, FGGY, VCAM1, ADGRD1, SLC25A42, PGM5, MX2, TGFB2, SEMA6D, TMEM37, GATA3, PCDH1, FAM3D, RAPGEF4, SLA, SRGAP3, HDAC4, MECOM, CALN1, DPEP1, HMOX1, GULP1, PALD1, SLC23A1, EPCIP, HPSE2, NOTCH1, USP40, UGCG, GALNTL6, SLC22A8, CTXND1, DGKH, JAZF1, MED15, KIFC3, NXNL2, FHOD3, DGKI, MESP2, KHDRBS3, DACH1, IL16, CYTH3, WWC1, MALRD1, ZNF331, FGF12, GPR160, MYO16, PCDH7, EDN2, UBE2H, DZIP1, ABCA13, ACVR1, UNC5C, TMEM161A, TPMT, HOXB7, AMPD3, EPB41L4A, CRYM, GGT1, FMO1, FOXN3, PTPRF, IMPA2, VAV2, PAX8, BANP, MYO1B, MARCHF10, DYNC1I1, PLEKHG3, CREB5, CRYL1, BEND7, TBC1D22B, CYP19A1, KCNE4, PLCB1, FNBP1, CHRNA4, RAB3IP, ANKS1B, VGLL3, LACTB2, HAUS7, NCEH1, FAR2, TNFRSF19, BICDL1, MAP2, PRICKLE2, CPA6, TSC22D1, ARHGAP40, TMEM72, PLXDC2, TNFSF10, SERINC5, LINGO1, SLC6A6, TRIM71, FUT8, CLDN4, RGS6, SLC22A4, PPP2R5C, MTUS2, CASZ1, ST8SIA6, PLD5, NDUFA10, SIRPA, TBC1D16, RAD9A, HOGA1, CNTN5, UBR4, KCNC4, PTPRG, RDH5, TUBA4A, MYC, ATP10A, L1CAM, ANKS1A, FAM124A, PDE3A, DLGAP1, LGALS2, GRK5, CFAP61, ACSM5, SLC1A1, AFDN, PPP1R37, CENPP, EGLN1, TINAG, PLEKHO1, DNAJC6, ZNF385D, TRERF1, TANGO6, NFIB, MRAS, ADARB1, CORO1C, CADM2, CAPZB, SH3TC2, RASGRP2, DNAH8, CACNB4, KANK1, CERS4, KIAA1549, CFAP299, RHPN2, OSBPL5, NDRG1, SNTB1, CLSTN3, SH3PXD2A, SEC24D, CACNA2D2, SCHIP1, NCK2, EXOC6B, CLPTM1L, CNTNAP2, ENTPD1, USP31, MAP3K1, MPRIP, CUX2, ENPP1, GPM6B, KCNJ15, SLC47A2, SPNS2, SLC16A4, PRRX2, CORO2B, TLN2, PLEKHA7, SPSB1, CREB3L2, COG8, ANTXR2, TSPAN18, DPYD, NEGR1, GRIN2B, PFKFB3, QRFPR, PTH2R, CD200, SIK2, TBXAS1, TMEM178B, IRS1, BCAR1, ANPEP, TMTC1, LAMC3, CX3CL1, PPFIBP1, NFATC1, IRAG1, ENPEP, ARHGAP44, COL12A1, ACTN1, SIM2, NALF1, MACC1, DUSP8, GRK2, VIT, SEMA5A, POLN, MYT1, CCDC198, PPM1H, TFAP2A, SMARCA2, POU2F2, ROR1, SMYD2, SLC28A1, PRDM16, MRTFA, ENO4, CENPA, LMCD1, RIPK4, THSD7B, ITGB8, CACNA1C, ETS1, VPS13B, NDUFS2, BNC2, GRHL2, TNIK, SKIDA1, CDH4, B4GALNT3, SMUG1, ERRFI1, ILDR2, PRICKLE1, RAB20, MED27, SORCS1, COG5, LITAF, ARMC9, PRDM2, ABLIM1, PLEKHG4, HS3ST1, UNC5CL, ADK, SCTR, TRPM3, SEMA6A, PDZK1, SCN2A, CD36, SYK, P2RY8

Column: 41467_2022_34255_MOESM11_ESM.xlsx-PEC_PODO-Unnamed_0
Caption: Supplementary Data 8
Genes (1032): TINAGL1, CASZ1, METTL21A, INSYN1, SRGAP2, NEURL1B, DHRS7B, TLN2, CORO2B, ELMO1, MARCHF10, CBFA2T2, KANK1, KIAA0040, CRB2, ZC3H7B, ARHGEF26, FRY, UXS1, RERG, RANGAP1, PLXNA1, COL5A1, AKAP13, ALDH1A1, CSPP1, NQO1, LIMK2, KCNH2, ADGRL2, SNX9, ACTN1, SETBP1, DST, ITIH5, LHFPL2, AGBL4, TSSK3, TSHZ3, ADAM19, ARMH4, ABCC4, PCDHGB3, NLRP1, RIPOR1, VGLL4, CLDN10, SORCS2, CDC73, ARHGEF16, SLC16A10, CHL1, RFC1, POU6F2, PCDHGB2, CCDC146, FAM131C, FMN2, PEAK1, HSPA12A, TEX2, B9D1, PLCL2, FRMD3, GSR, FSTL4, WDR72, CD44, CAPN2, TEF, ACTN4, ARSB, SBSPON, ITGB8, ZNF608, SPTBN1, ZSWIM6, INPP4B, TEAD3, SLC2A5, CTDSPL, ASAP3, DDAH1, LIPH, KLHL42, GLI3, MME, ARHGEF12, RAPGEF5, RASGEF1B, FRAS1, UBAP2, TMEM184B, MTURN, SFXN5, ENOX1, CCNK, NSMCE2, GATA3, LPCAT1, SEMA4B, LRRK1, PCDHGA2, MERTK, C1QL1, PRR5-ARHGAP8, KPNA6, SORBS1, EMX1, NPR1, HDDC2, AJAP1, CFLAR, PVR, MEF2C, BLNK, SMYD3, EHF, CNNM3, PIEZO1, JPH2, STK39, PARD3B, PLA2G4F, SULF2, TMCO4, GFOD1, TSPAN14, ATP10A, PTH1R, SYNPO, RAD54L2, LYPD6B, IGSF3, CMTM4, PKDCC, FOXD2, NFIC, PCDHGB5, TANC1, PAK1, SLC4A4, ABCA1, SLC12A3, WT1, AFAP1, PDE2A, VAV3, TRIM2, TRAM2, VTCN1, FAM167A, RHOQ, CORO7, CA5A, RASSF6, NEBL, RBMS1, MYOZ3, SH3GL2, SGIP1, EEPD1, MYH9, NADK, TUBA1C, ILDR1, PCDHGA1, KLHL29, NECTIN2, SIX2, GPC6, NPAS2, FXYD2, COL4A1, OAF, UNC5C, ASAP2, CPEB1, ADGRF5, PLCE1, P2RY8, PRLR, OGFRL1, ERC2, IP6K3, IGFBP2, MATN2, RALYL, NPHS1, HIVEP2, FAM20A, ALDH1L1, KCNJ1, DENND3, PIGL, LCA5, CDC45, BMP7, RAPGEF6, SOBP, CIT, RNF144A, GOLGA4, LAD1, ZBTB7C, ZFHX2, FHOD3, CAPG, TK1, POLR2F, BORCS5, PDZD2, FHAD1, RUNX1T1, BACE2, FLT1, ADAMTS19, NTN1, GLIS3, RNF220, MYO10, CBLB, CLDN14, RSPH9, GOLM1, FBLN1, KRT8, FAM171A1, CARD11, FKBP5, CTNND2, RTN4R, CHST11, ZC3H12D, KLHL6, MYLK, EPAS1, NTF3, PFKP, PTPRQ, PCDHGA6, CHN2, PLAAT3, AKT3, DACH2, RBFOX1, SGMS2, CREB5, LIMCH1, SIPA1L2, IKZF2, PRKCE, LOXL1, NTNG1, MTSS1, CYFIP2, STMN1, PRDM16, PLPP3, TOGARAM2, LYN, SND1, CARMIL1, BARX2, KCTD1, ST6GALNAC3, PRDM5, NDRG2, TSPAN18, FRMD1, RREB1, SHC3, SIM1, CAMK2A, ABCA4, HS3ST1, INF2, PREX1, HECW2, NPR3, GRAMD2A, PAQR5, PTPRM, REPS1, EYA2, PC, TRIM46, PTPN14, WBP1L, AFAP1L2, FNBP1, NXN, ARHGAP23, CD2AP, NR2F1, SIL1, SLC35G1, UGT1A10, HNF1B, ZNF804A, PTPN13, SEMA5A, FYN, FNIP2, LGI4, NOTCH1, IQGAP2, SIK3, TRIB1, SNCA, MVB12A, MYO5B, ROR2, WDR1, PARVA, POLA2, THRA, IQCJ, VTI1A, APBB2, ANO2, NLK, ARMC2, TNNC2, ABLIM3, IGSF9B, SCFD2, FMN1, SMAP2, LAMB4, PPFIA4, IL16, CEP85L, FAM81A, CRTC3, MLXIP, PDE7B, SHISA6, SARDH, CELSR1, PLEKHG1, HPN, NCS1, CA12, SH3BP2, TMEM53, HS3ST3B1, TBXA2R, TMEM200C, HOXB3, HK1, ARHGAP8, TENM2, CLMN, WIPF3, LMX1B, TYRO3, MAP2, ITGA3, HOXA3, PDLIM5, RPL37A, ACVR1B, TTLL5, ZDHHC14, ZNF496, CACNB4, FRMD4A, TRAPPC3L, TCF7L1, OCLN, LAMA5, SNX25, GOLIM4, ALPL, PARD3, ABLIM2, UMODL1, DCUN1D2, BCAM, ARHGEF38, TMEM178A, RCC1L, DNAAF5, BNIP3L, CCBE1, IARS1, TMPRSS4, ST6GAL1, CDC7, BTBD1, ATP8A2, RARB, LRRK2, PCDHGA8, AAK1, EPHA7, WLS, DGCR8, ZNF280D, CCDC33, KIF13B, PLS1, PECAM1, MPPED2, IL1RAP, PCDHGA7, MIB1, EHD2, DOK5, TXNRD2, ESPN, RCAN2, ZNF710, PCDHGB1, DCBLD2, ESR1, ADAMTS9, SORCS3, CHD7, THSD4, PACSIN2, SDC1, GAB1, KCNJ15, EVL, SIM2, SLC47A1, CXXC5, NHSL1, PIK3C2B, GABRP, TBXAS1, CACNA1D, GLYATL1, COLGALT2, TNNT2, COG7, PDGFA, PDE8A, SIPA1L3, MTMR7, CMIP, GAL3ST2, FYB1, CTBP1, SEPTIN11, GRAMD1B, STX11, RAB20, PCDH1, SNX29, GJA1, PCDH7, KIAA1549, TSPAN5, ALOX5AP, SLC25A37, CPEB4, TERF2, ECE1, VPS37B, PKP4, COL4A4, COBLL1, MAGI2, SRGAP2C, SNTB1, GSTCD, TMTC2, CHST1, CASR, NFASC, NKD1, PPARG, PITPNM3, CSGALNACT1, ARHGEF37, PAPSS2, SYT9, PLLP, COX7A2L, ILDR2, KIRREL1, SLC8A1, SNX8, LAMA2, ZNF521, FGF1, UTRN, GTPBP1, CHDH, PHYHIP, SLC12A8, SLC19A1, OSBPL3, TMEM63A, FLT4, PGCKA1, DGKD, PRAG1, MRGPRF, IGF1R, UHRF1, SH3RF3, RASGRF1, PHF21B, SHROOM3, PPL, MAL, TET2, FOXN3, FOXN4, CCNJL, ANO1, IPCEF1, ANKRD44, THSD7A, MED27, MXRA8, TNS3, SFMBT2, PCDHGA11, DYSF, CPNE5, SH3TC1, HSPB8, ST14, ADGRD1, MEIS1, SLCO3A1, GPRIN3, LRRC2, CCDC88C, GULP1, OLFML2A, ERGIC1, FAM89A, SCIN, ST3GAL6, ENPEP, SPOCK2, TRPC6, PRKCH, CA10, APOBEC3A, ABTB2, JARID2, SMAD6, PCDHGA10, MYO9B, HIPK2, PTK2B, COL23A1, KYNU, ZNF423, DNM2, ARHGAP29, RNF152, CLEC16A, ATP2B2, PCDHGA3, EPB41L5, TBC1D7, CELF2, FXYD1, TENM3, MSN, PDLIM2, CPQ, SLC1A7, MACC1, MTHFD1L, PARD6G, CLDN11, SLC26A7, DOCK5, TMCC3, AOC1, RAB3GAP2, HUNK, LRRC20, MYBPH, IFFO1, YPEL1, SKAP1, VSTM4, PTGDS, HOXA9, PCOLCE2, ZNF277, SLC39A11, CADPS2, IGF1, DPP6, PTPRO, PRKAB1, CYS1, RNF150, TMEM64, CTNNA2, MCC, CGNL1, CRACD, TGFBR3, SPATA13, ITGB3, DSCAML1, FBXO21, NECAB1, SLCO2A1, NDNF, GLI2, SPARC, PARVB, TRERF1, MAGI1, BFSP2, BCAR3, GRK5, BUB1B-PAK6, NOS1, SMCO4, NOC2L, EPB41L3, LTBP4, KALRN, ANKRD33B, AHDC1, KIAA1217, RUNX3, SSBP3, FAT1, RAI14, COBL, C5AR1, TNFRSF19, RGS3, SAMD12, ABO, NPAS3, RYR3, PCDHGB7, TMEM150C, BCAR1, CCSER1, ATP8B1, RABGAP1L, ATP6V0D2, TSC22D3, LPP, LONRF2, WASL, EHD4, SLCO4C1, PODXL, CFAP61, SPSB4, SYNJ2, GALNT16, LINGO1, NECTIN4, SLC2A1, CTTNBP2, MRTFB, FGD4, KREMEN1, HS3ST3A1, TFCP2L1, DIP2B, MAN1C1, DGKG, NPNT, LIMS2, REXO1, UBR4, PDP1, NTNG2, SPTB, KCND3, SERINC2, TULP4, ABTB3, EPB41, SRGAP3, SERINC5, TLE4, SH3RF1, RTN4RL1, SPAG16, NPHS2, DMGDH, FLI1, SLC1A3, HAUS7, TSHZ1, VWA8, CRIM1, SHROOM2, IL1R1, MYOM3, ZDHHC6, PHC2, TANC2, HTRA1, SNX19, MAP7, GDA, RIPOR2, JAK1, BGN, LHPP, ITPKB, CERKL, KANK3, PDZRN3, CCDC85C, FXYD6, GNA14, PRKCI, LRRC1, NAPEPLD, COL4A3, BASP1, MAP6, SCD5, MGAT5, SORBS2, PAK6, PPP1R16B, SRGAP2B, PLCB1, PPM1H, ARL15, PCDHGB6, EGLN3, CORO7-PAM16, ACOXL, SLC45A4, MYO1E, MGLL, ITSN1, ARHGAP28, RAPGEF3, COL15A1, DNMBP, CLIP4, THAP8, TNS2, FLRT2, PRKCQ, HDAC4, RETREG1, SLC9D1, MBP, NCK2, GPATCH1, NGF, ABCG2, FLNB, RIN2, CROCC2, GSTM5, INTS12, EPB41L1, SLC1A2, STK10, EFNB2, ALDH3B1, AKT2, SASH1, ADORA1, ROBO1, LNX1, GPR160, FOXC2, ITGA6, RHPN2, PDLIM1, PRR5L, PLEKHA6, P3H2, CPVL, IQCJ-SCHIP1, MYL9, FBLN5, CALN1, DPYSL3, SSH2, ATP6V0A4, WFS1, FAM107B, PCSK5, F5, TMOD2, KCNT2, PKHD1, AMOTL2, SDC2, PPFIBP2, SMG6, PEPD, MACROH2A1, PLXDC1, RUNX1, SORT1, CDCP1, F3, UBAC2, FOXL1, DOCK10, KHDRBS3, BCR, SAMD11, CHD3, EPN2, CDC14A, DENND2A, HMGN3, RALGPS1, GTF3C1, VWF, F11R, CTNNBIP1, FAM20B, SLC14A2, NID1, NOS1AP, FRS2, NES, GRIK2, TOX, TBC1D4, PKNOX2, STARD8, ZNRF3, MFSD6, KCNJ16, HSPG2, ARHGEF3, TPST2, TCF4, PALS1, CDC42EP3, ESRRG, KAZN, PDGFRB, MSI2, TMEM51, KIF13A, LBH, PRKAR2B, JAKMIP2, NFATC2, FNBP1L, PPHLN1, PCCA, PLA2R1, TBCD, FXYD6-FXYD2, VAC14, TNS1, RAB11FIP5, TTC33, C6orf132, PCARE, CACNA1C, MED15, TSPAN1, CNIH3, SLC25A42, DAPK2, PLB1, RHOBTB2, METRNL, GALNT18, BCAS1, PTPRE, ACSL5, SLA, PALLD, COPS5, PLAC1, DISC1, PCDHGA5, SIRPA, TSPAN2, RASGRF2, MCTP2, LARGE1, TFEB, MET, BAIAP2, CIITA, SDR42E1, NCALD, SLIT2, ERI3, UACA, DISP1, SMIM35, PFKFB3, TET3, PCDHGB4, UGT1A8, TNFRSF1B, TOM1L2, NEDD9, ARID3A, TMPRSS2, TG, SBF2, ZEB2, GRHL2, FIGN, IMPA2, TBC1D14, PTPRD, RIN3, MTHFR, BMP1, MDFIC, LRCH3, SH3GL1, MB21D2, SLC23A2, HOXA6, ZFYVE9, SQOR, PCDHGA4, WDFY2, SOX6, BBS9, NINL, SORBS3, SLC60A1, ZPLD1, TJP1, PCDHGA9, TRPC7, TPD52L1, TGFA, CHI3L1, MECOM, SWAP70, SEC14L1, CECR2, DENND2D, PAPPA2, CERS6, TMEM40, KLF7, JAZF1, SESTD1, ITGAV, VMP1, IL36R, TACC2, TRAPPC10, PITPNM2, ERN1, SLC45A1, ZFPM2, RECQL5, DACH1, ALS2CL, KCNC4, LRP5, ATXN10, TGM2, NHEJ1, SRFBP1, PPARGC1A, RBM47, ATP8B4, NLGN1, CSDC2, CDK6, F2R, DDN, PRICKLE2, PCED1B, SLC7A7, SH3PXD2B, AOPEP, TMOD1, SULF1, SRGAP1, PRKAG2, CACNB2, SLC43A2, ELF1, SPOCK1, NFIA, DAG1, EPB41L4B, SLC16A5, BBOX1, CYRIA, PIBF1, TPST1, OGDHL, SLC22A23, NOD1, FBXL7, GPSM1, MAML3, SPSB1, ADAM12, GMDS, FYB2, CLIC5, B4GALNT3, TMEM266, EIF3M, OTOF, TEAD4, ADAM22, SLC2A12, NAV1, CHRM3, KIF1B, NHERF2, PPCDC, ZNRF1, GPR39, ZFAT, DTNA, EXPH5, ARHGAP22, PTH2R, SLCO4A1

Column: 41467_2022_34255_MOESM11_ESM.xlsx-TAL-Unnamed_0
Caption: Supplementary Data 8
Genes (819): PCSK7, MEST, IL4R, EPS8, ARHGEF18, PTH1R, ZDHHC1, LMO7, PRPSAP1, CDH1, CA12, SH3PXD2B, PXDN, CDH23, PER1, ITM2C, ARHGEF28, PHACTR3, PKIG, ATP8B1, CCDC50, MYOF, KIF26B, SYT8, SIM2, ABL1, DOCK8, PLXDC1, FBXW8, NFIX, GALNT14, PRKCQ, KLHL13, CSGALNACT1, PTPRD, KCNIP1, DGKD, CGN, EZR, SLC2A9, KCP, SLC20A2, MECOM, SMIM35, IRAG1, PKDCC, ARHGAP28, MYO6, PLA2G6, SEL1L3, CAMK2B, LNX1, BCAS4, PRKX, DAB2, SOBP, PIP5K1C, NHSL3, STK10, NALF1, ZNF726, FADS1, CRACDL, MYO16, CERS4, PPP1R36, TPST1, CAPZB, VIT, PTPRO, PIK3AP1, KAZN, ARHGEF3, AQP1, SLC13A3, MARCHF10, NAV1, DCLK1, CPNE5, PNPLA1, TMEM204, PPARD, GLCCI1, TRMT9B, ADAMTS10, STRN, NOD1, PCDH1, IGFBP4, HLCS, KRT7, CPED1, ADCY3, FXYD6-FXYD2, BRD10, SMG6, NAALADL2, ADAMTSL2, ARAP2, SMCO4, SLIT3, ZNF365, NECTIN4, PPM1H, PXDC1, TBC1D2B, ADAM12, COXFA4L3, ROR2, MARVELD2, PCDHGB4, GAB1, LAPTM5, FHDC1, CD109, SLC16A12, FLI1, SLC12A1, CIT, CDH11, TMPRSS2, GPM6B, SLC22A4, PLCG2, SPARC, ACOXL, MFHAS1, ABLIM3, ZBTB46, ADGRL2, SH3RF1, LIX1, CLCN5, LAMA3, GLIS3, CACNA1C, MTMR12, RNF150, B3GNT5, SESTD1, SLC7A7, GMDS, FRAS1, PLEKHA7, MICOS10-NBL1, ARHGAP6, GRB14, SLC14A2, AFF3, SUGCT, TRPM3, PDE2A, SGK1, PYGB, ANGPT1, LRRK1, ITGB6, EPDR1, ABTB3, SH2D4A, TPST2, ADGRD1, SMYD4, GALNT18, SGSM1, ARHGAP25, MAP3K15, NDST1, DHCR24, PGS1, JUNB, IL17B, AP2A2, BARX2, FAM167A, AP1S3, RAB11FIP4, CEP112, TENM4, EPB41L1, SLC16A5, SH3BP5, MYO10, RUNX3, TMEM213, SLC2A12, ALOX5, EBF1, SCD5, LDLRAD4, ENAH, EIF4E3, BCAS3, COL15A1, PLCE1, DEFB1, PLCB1, PTK7, MYO5C, GLIPR2, PLEKHG2, PLPP4, GFRA1, MYO9A, FAM184A, AOPEP, COLEC12, HNF1B, FGD4, EHF, KCNB1, NPSR1, HLA-DPA1, DAPK2, ANXA11, CYRIB, MAPK4, RBM20, LAMA1, WNT10A, AHNAK2, HOXB7, RXRA, RBM47, MICAL3, FAM20A, COTL1, STXBP6, RUSC2, MAPKBP1, L3MBTL4, CSF1R, ICE1, ERMP1, FBLN5, TNS1, GABRP, SLCO2B1, AOC1, POLR1A, EPB41L4B, ATP8A1, DDR2, NTN4, PTPRE, SUN1, SORCS3, ENOX1, GLRX, FOXN1, CHP1, TSPAN18, DLC1, GAB2, ACOT11, VPS37B, VAV3, CDH6, FMNL3, KSR1, TAOK3, STK32B, AIF1L, PALLD, KLHL26, SUSD4, PRDM16, TTC28, WDR81, NHERF1, DCPS, VSTM4, CDH13, DLG3, SNX29, GRB10, LHFPL6, OXR1, POR, MCF2L2, NR3C2, ELFN2, RASGRP2, SMUG1, ACSL4, CYFIP2, FAM20C, FBXL7, MRPS6, SYT13, ATP6V1B1, GAREM1, ATP6V0A4, PPL, FRMPD4, PHYHIP, UBE3D, ITGA1, CLIC4, MGLL, LPP, PALD1, EFNA5, NMNAT2, CPXM2, MATN2, ACP3, DENND2A, WWC1, ARHGAP24, CA10, BHLHE40, CORO2B, IGSF3, CABLES1, HEG1, AFDN, ARHGAP31, RGS3, KCNE4, CMBL, HOXC4, TNXB, NOS1, RGL1, INKA2, LRMDA, SGMS2, GPC1, PCDHGB7, CCDC148, LURAP1L, BCL6, CHL1, CELSR1, COL27A1, TBX3, CLASP1, CDCP1, TCF4, MAP2K6, BPI, HNF4A, NRXN2, MMP24, PFKFB3, RANBP3L, CDH3, PKHD1, ABHD17C, MITF, ESRRG, SLC8A1, C1orf226, UGT8, COBLL1, PLCB4, SPIRE1, EPAS1, ATP6V0E1, MAP2K3, FHAD1, MAGI3, TMEM200A, GDPD5, MSI2, IFT140, PECAM1, PPFIBP1, TFEB, CAB39, ANTXR2, CEP170B, INSR, DPYS, MAL2, BNIP3L, CASQ2, TRPC5, KCTD1, ADAMTS4, SH2D3A, HOXB3, FAM171A1, IQGAP2, PWWP2B, PROM1, FGF9, CELSR2, GNA14, BCR, PAH, CPM, RGS9, ZCCHC24, DOCK10, EFEMP1, COA1, ZNF521, AMZ1, GLI2, JCAD, PITPNM2, RASA3, ATP1A1, IL1R1, KCNC4, LAMB4, PCDHGA10, COL12A1, SLC35D4, LIPH, ST3GAL1, DEPTOR, FBN1, NINL, TPM4, CPA5, SGMS1, LTBP1, PKP4, PTPN14, AFAP1, PCDHGB6, CCSER1, MICAL2, GATA2, PAX8, IL16, EPCAM, CLDN4, SCARB1, ELK3, DNAH17, CLMN, PPARGC1A, OSBPL3, TFDP2, SORBS1, CHST15, MAL, PLD1, LDB2, TNFRSF10C, GTF2IRD1, RAMP1, FECH, MET, BASP1, TBC1D24, SLC2A1, RAB11FIP1, ATXN10, AKAP12, IFITM10, ARNT2, SCTR, PRR5-ARHGAP8, PHACTR1, GOLM1, FXYD2, KCNG3, FPR1, SIAH3, PML, PPP1R12B, TMEM164, SYNE2, ICA1, HDAC8, TG, FAM107A, RIN3, COL23A1, ERBB4, ADAP1, ZEB2, COL4A3, PPP1R16B, ERG, ITGA9, C4orf51, GAS6, GRAMD2A, SFRP1, ESRP1, EIF4E2, CMIP, LMOD1, FAN1, CYP19A1, NEURL1B, BEST1, SEMA4D, PLAT, TMEM72, IL15RA, ITPR1, TMTC1, BAIAP2L1, EYA2, DOK5, WBP1L, SPINT1, OCLN, PAPPA2, SIM1, IQSEC3, SPINK4, FARP1, EPB41L2, CALD1, PEPD, GPR176, ABTB2, ACVR1, ITGA11, CHST11, CDH2, NID2, DNAJB5, PITPNM3, GRK5, ARHGEF10L, FN1, AGPAT4, OGDHL, ATF6B, PARVB, LMF1, LDLRAD3, FA2H, GALM, BCL9, WNT7A, MYO1E, NAMPT, COL4A2, DAAM2, TRIM29, ARHGAP23, ITPR3, DCDC2, TBC1D8, KLHL14, GRHL2, ENG, MAP3K7CL, CRTAC1, ZDHHC2, LNPEP, CERKL, SH3RF2, DNAJC17, SPHK1, THBS2, KCNJ15, ATP6V1E2, ASPHD2, MYH11, SKI, DPYSL2, CORO1C, CUBN, FRMD5, RBMS3, ELOVL5, TFCP2L1, TEAD1, LOXL4, DZIP1, GHR, TNFRSF1B, C6orf132, MTURN, SLC22A11, MYL3, ACKR3, ANXA3, SH3BP4, ESRRB, LYPD6B, ZNF816-ZNF321P, FLNB, HOOK2, LCP2, HDDC2, XXYLT1, PLB1, DPYSL3, FHIP1A, MYO5B, MUC1, TRIM2, CCBE1, PAK6, QTMAN, KLHL6, SLC12A7, CSNK1D, SLC38A11, DPP4, BLNK, BCAS1, BBOX1, WDR91, VTCN1, ATP2C1, ASAP2, RHOBTB3, ARSG, MEIS2, ZNF503, IFI16, SYNPO2, ASAP1, PIK3C2B, CPEB3, RAP1GAP2, FAM131A, FGFR2, SLC25A42, PLXDC2, TTC39A, SEMA4B, WWC2, TBX2, EVC, FLT1, HOXD3, DMD, WLS, IPCEF1, SH3PXD2A, HERC3, TESC, TNC, NR4A1, BACE2, B3GALT5, EEIG2, CBFA2T3, SKAP1, RCSD1, MAMLD1, COL4A1, NKD1, IMPA2, TPD52, XYLT1, NXN, PALM2AKAP2, FADS2, IFFO2, DOCK4, B4GALNT3, PLAC1, UXS1, CCDC88C, SPATA13, PTGIS, CLTA, EPHA4, CRISPLD2, UBTD1, EFHD1, EFHC2, NTRK2, HMCN2, NEDD4L, SGPP2, HIC1, PREX1, PCDHGA9, CRTC3, STK39, BUB1B-PAK6, INPP5D, IL1RAPL2, GPC6, ANPEP, PAQR5, ITGA3, FAM110B, TPD52L1, SLC45A4, NFASC, MEIS1, ANO1, DYSF, ERBB2, DST, TSPAN12, PCCA, NID1, ABLIM1, PLEKHA2, RBBP8, PLXND1, UBASH3B, LMCD1, NAV2, POU2F3, SULF1, GAS7, SYTL2, LLGL2, HPS4, SLC60A1, INPP5A, COL6A3, CLDN14, DAGLA, TNFRSF8, GNA12, CFAP221, POLA2, RFTN1, CASZ1, TMCC1, LGR4, ATP10A, MTMR3, LRP1, ADCY9, GNE, FIGN, FYN, IRX2, PTPN3, MMRN1, ADAMTS12, GNAI1, SAMHD1, ST3GAL6, DAPK1, TACC1, MYH14, CALCR, SH3RF3, MAB21L3, CDKL5, SACK1B, UPP2, ARHGAP8, SLC22A23, GCNT2, CLDN16, MTHFD1L, ADAMTS2, SHROOM3, PRR15L, LAMC2, CTDSPL, KCNT2, ENPEP, FRMD4A, ANTXR1, TTYH3, ARRDC1, PAK4, TMPRSS4, ENTPD6, AMPD3, PCDHGB5, PPP1R14C, OPHN1, BDKRB2, SRGAP3, PDGFRB, SNX10, CLEC16A, ARHGAP15, FCHSD2, TBC1D4, WNK2, LHFPL2, KCNJ1, THBS1, KCNJ16, GPC3, NOS1AP, CREB3L1, CASR, AMMECR1, KCTD10, PFKP, IL34, PPARG, MFSD1, PROM2, ARHGEF38, CLCNKB, ATP8B4, DPY19L1, TGFB1, CLDN10, CCDC12, PLA2G4F, MTAP, COX19, KIAA1755, GRAMD1C, TENM3, ATP13A3, PTPN13, TFAP2B, LRP11, CAPN2, SLCO3A1, TSPAN8, HS6ST2, LRP2, FGF13, COL5A1, CGNL1, SDC1, CD9, WWP2
